Paper: PMC7600768
Source: Rummagene, which extracts columns of genes from supplementary tables. Genes are given as human symbols even where the study used another organism, and not in the table's order.

Column: genes-11-01123.nxml--ALS
Caption: In **Table 2**  List of pathogenic or likely pathogenic variants identifiedTARDBPOPTNTBK1FUSSOD1NEK1VCP
Genes (25): ALS2, ANG, ANXA11, C9orf72, CCNF, CHCHD10, CHMP2B, FIG4, FUS, HNRNPA1, KIF5A, MATR3, NEK1, OPTN, PFN1, SETX, SIGMAR1, SOD1, SPG11, SQSTM1, TARDBP, TBK1, TUBA4A, UBQLN2, VAPB
